Source: Rummagene, which extracts columns of genes from supplementary tables. Genes are given as human symbols even where the study used another organism, and not in the table's order.

Genes (96): STAT1, STAT3, DAXX, NR3C1, TP53, AKT2, RAF1, ERO1A, MDM2, UBB, IL6, UBE4B, VEGFB, TAB2, ELMO1, HIF1A, MYD88, EGFR, CASP3, NOX3, NCF2, IL1B, TAB3, CCL3, CCL17, MMP2, CCL2, ELP1, NGF, NFKB2, KIF5B, GNAI3, PDIA3, TRAF2, RHOA, RAC1, ARRB1, BCL2, CDC42, SRC, OPTN, APOB, KAT2B, EP300, GRB2, CASP8, JUN, DCTN1, ARAF, PPP2R1A, NCF4, CXCL9, DERL2, IRF7, GNAO1, IL1R1, ELP3, VAPB, TRAF6, CCL5, TNF, MMP9, GSK3A, NOX1, BAX, VCAM1, BIRC5, NR4A1, P4HB, BIRC2, XIAP, VEGFA, HSPA8, IL1R2, NCF1, FIG4, GNAI2, SHC1, SETX, NPM1, PIK3R2, ATXN2, HDAC3, PTK2B, TBX21, IGF1, NFKB1, TNPO1, TAB1, PTK2, IL1A, PLIN1, ABL1, DOCK2, AKT1, BAD
Column: pone.0147626.s003.docx-0-S3_Table_Synergy_targets_of_the_Alitretinoin_Pranlukast_CD1_1
Caption: **S3 Table**  Synergy targets of the Alitretinoin Pranlukast (CD1).(DOCX)  Click here for additional data file

Genes (49): OPTN, EGFR, CDC42, VAV1, PTK2, RAC1, NCF1, ERO1A, PIK3R2, UBB, HIF1A, BAD, VAV2, CASP3, FIG4, JUN, VAV3, GNAI1, PLIN1, NCF2, STAT3, GRIA4, MMP9, NFKB1, GNAO1, IL1B, VAPB, TNF, PLCG1, HSPA8, CREB1, TP53, STAT1, SHC1, NOX1, FOS, ELP3, RHOA, NTRK1, BRAF, AKT1, GRIA1, TRAF6, NR3C1, DCTN1, RAF1, APOA1, BCL2, EP300
Column: pone.0147626.s004.docx-0-S4_Table_Synergy_targets_of_the_Alitretinoin_and_Mefloquine_CD2_1
Caption: **S4 Table**  Synergy targets of the Alitretinoin and Mefloquine (CD2).(DOCX)  Click here for additional data file

Paper: PMC4726541
